Gene lists read by software from the paper's tables and supplementary files (Rummagene). Names were converted to human gene symbols, whatever the organism studied; row order is not kept.

Genes (321): ACADSB, ACAP1, ADA2, ADAMDEC1, ADAMTS15, ADIRF, AFF3, AGR2, AGR3, AGTR1, AIM2, ANKRD22, ANKRD44, ANXA9, APOBEC3A, APOBEC3G, AR, ARAP2, ARHGAP15, ARHGAP30, ASPN, AZGP1, BANK1, BCL11A, BCL11B, BCL2A1, BIRC3, BMPR1B, BTN3A1, BTN3A3, C16orf54, C1QA, C1QB, CA12, CALHM6, CARD16, CASP1, CCDC74A, CCL18, CCL19, CCL2, CCL4, CCL5, CCL8, CCR1, CCR2, CCR5, CCR7, CD163, CD2, CD247, CD27, CD274, CD37, CD38, CD3D, CD3E, CD52, CD53, CD69, CD79A, CD8A, CDCA7, CELF2, CHI3L1, CLEC7A, CMBL, CMPK2, COL4A5, CORO1A, CPB1, CPNE5, CSF2RB, CST7, CTLA4, CTSC, CTSS, CXCL10, CXCL11, CXCL13, CXCL9, CYBB, CYP2B6, CYP4X1, CYTIP, DACH1, DAPP1, DNAJC12, DNALI1, DOCK8, EDIL3, EGFL6, ELAPOR1, ENPP5, EOMES, EPSTI1, ERBB4, ESR1, EVI2B, FABP7, FAM234B, FCRL3, FCRL5, FDCSP, FGL2, FOXA1, FPR3, FSIP1, FYB1, GABBR1, GABRP, GATA3, GBP1, GBP2, GBP4, GBP5, GFRA1, GIMAP2, GIMAP4, GIMAP5, GIMAP7, GIMAP8, GNLY, GPR171, GPR18, GPR183, GREB1, GRIA2, GRP, GSTO2, GZMA, GZMB, GZMK, HCLS1, HERC5, HERC6, HLA-DOB, HLA-DQA1, HLA-DQB1, HLA-F, IDO1, IFI44, IFI44L, IFIH1, IFIT2, IFIT3, IGF1R, IGF2, IGK, IGL, IGLL5, IKZF3, IL10RA, IL15, IL18BP, IL21R, IL27RA, IL2RB, IL2RG, IL32, IL4I1, IL7R, INAVA, IRF1, IRF4, IRF8, ISG20, ITK, JAK3, JCHAIN, KCNE4, KCNJ3, KIF5C, KLHDC7B, KLHL6, KLRC1, KLRK1, KMO, KYNU, LAMP3, LAX1, LCK, LCP1, LCP2, LILRB1, LILRB2, LONRF2, LPXN, LRP2, LRRC17, LTB, LY75, LYZ, MAPT, MCOLN2, MLKL, MLPH, MMP1, MMP12, MMP7, MPEG1, MRC1, MS4A1, MS4A4A, MX1, MX2, MYB, MYO1G, NAT1, NCOR2, NKG7, NLRC3, NLRC5, NOVA1, NPNT, OAS2, OASL, OSBPL3, P2RY8, PARD6B, PAX5, PCSK6, PGR, PIK3AP1, PIK3CD, PKIB, PLA2G2D, PLA2G7, PLAC8, PLAT, PLEK, POU2AF1, PPM1K, PPP1R3C, PRF1, PRKCB, PRKCQ, PRR15, PSAT1, PSMB9, PTGDS, PTPN22, PTPN7, PTPRC, PVRIG, RAC2, RARRES1, RASEF, RASGRP1, RASSF4, RASSF5, RCSD1, REEP6, RERG, RIPOR2, RSAD2, RTP4, RUNX3, S100A7, S100A8, SAMD3, SAMD9, SAMD9L, SAMSN1, SASH3, SCML4, SCNN1A, SCUBE2, SEL1L3, SELL, SEMA4D, SERPINB9, SH2D1A, SHISA2, SIRPG, SLA, SLAMF1, SLAMF7, SLAMF8, SLC44A4, SLC7A2, SNX20, SP140, SPIB, SPOCK2, STAP1, STAT1, STAT4, STC2, TAGAP, TAP1, TAP2, TARP, TBC1D10C, TBC1D9, TDO2, TFEC, TFF1, TFF3, THEMIS2, THSD4, TLR8, TMC8, TNFAIP3, TNFAIP8, TNFRSF17, TNFRSF9, TNFSF13B, TOX, TPRG1, TRAF3IP3, TRAT1, TRD, TRIM22, VCAM1, WARS1, XAF1, XCL1, ZAP70, ZBP1, ZC3H12D
Column: oncotarget-06-5449-s006.xlsx-Table_S5-Unnamed_4
Caption: PDL1 upregulation, including 287 genes upregulated and 72 genes downregulated in the “PDL1-up” samples (**Supplementary Table 5**)

Paper: PMC4467160
